Gene lists read by software from the paper's tables and supplementary files (Rummagene). Names were converted to human gene symbols, whatever the organism studied; row order is not kept.

Genes (784): PINK1, PRRX2, VASH1, PADI3, ABHD15, EML1, CLEC11A, MOB1A, MAGEF1, SAMD11, STOML1, ITPKA, CNIH2, B3GALT4, EFHD2, ANKRD9, GSTM4, FAM78A, LMNTD2, C1R, GAS2L1, THAP7, BIVM, FBXW4, AKAP7, VARS2, TMEM238, TXNRD3, PLXNA4, FOXF1, RNF208, LYPD1, PRKCD, MCRIP1, SIMC1, ZYG11B, TMEM52, TMEM160, MOSPD3, WBP1, DTX4, ADRA2C, SFT2D3, GIT1, ZNF358, PAXX, MACROD1, YPEL1, TSEN34, ANKRD16, MSMB, TFDP2, MMP11, ULK2, TRAPPC6A, EVA1B, RFLNB, ATP6V0E2, ALKBH6, RIN3, FAM174A, ZNF618, BRD3OS, AADAT, THNSL2, PEDS1, HGH1, RNF166, ZNF853, RASL11A, LRRC73, ENKD1, DUSP9, MAN2A2, LINGO1, HOXD8, ALDH5A1, FERMT1, C1QL1, LHX2, ITGB6, FAM89B, NDUFA8, PKIG, GRIN1, TTC8, SLC16A10, DDB2, PASK, HPCA, COL4A3, PRRT4, PARD6A, TTC12, CALHM3, NPHP1, SLC27A5, KRABD3, CRIP2, PIGZ, GNB1L, PXYLP1, PPP1R35, SMAD6, NUDT18, SPR, PECR, VMAC, FBXO2, MYCN, HS3ST5, LRRC61, NT5C3B, PPM1M, ZDHHC24, TCF7L1, CYP2U1, BIN2, METTL26, QTRT1, WNT5B, APLP1, BLOC1S1, LDLRAD4, GNAZ, NIPSNAP2, MZT2A, ARHGDIG, G6PC3, FAM228B, PTPRU, LSM7, OPLAH, GALNT16, PDIA2, RALGDS, BTBD2, GLTPD2, ENTREP3, SELENON, EPM2A, H6PD, NAE1, CDCA4, C2orf72, CTXN1, CHCHD6, PCTP, SLC2A12, SPINK7, SYNGR1, PCDHGC4, SEMA6C, ANKRD13B, PODXL2, SLC2A8, IRF5, ATP6V1F, ADA, IGFBP6, DLX4, BAD, C1QBP, SIX1, SKP2, ANTKMT, NENF, CADM4, DPYSL4, NPTXR, TSNARE1, GABBR2, HES2, SPRN, SMIM22, KCNC1, MAGEE1, SLC16A2, LRRK1, NPNT, MESP1, DLX1, CDPF1, MAF1, CORO1A, DTD2, SMARCD3, TMSB15B, CFAP92, CAMK1, FN3K, VPS37D, SLC29A3, FAHD2B, CORO2A, NFATC4, KCNJ8, MIMS2, SIRPA, HOXA6, PLPPR3, GSC, DMC1, CEP68, E2F1, PALM, DPM3, PNPLA4, NDUFAF8, AKR7A2, NICN1, BCL7C, SUMF1, C6orf52, OLFM2, TMEM25, ADAP2, ERP27, POMGNT2, PLEKHG4B, CRYL1, OPRL1, KCNH2, CARS2, SEMA6B, PELI3, ZFX, ZNF514, LRRC27, GSAP, NSMAF, AGPAT3, COCH, TMEM134, DGCR6L, ZNF219, ZNF511, TMEM229B, BRME1, PROCA1, HES6, LMTK3, RNF135, NME4, ARMC2, ARAP3, TTYH3, RAC3, ZNF354C, PRDX2, BOLA2, CD302, EDN2, SSBP4, MAPK8IP1, LPIN3, APCDD1, STRADB, NTHL1, USP51, TMPRSS6, CCNE1, ABTB1, FZD8, SKIDA1, SMKR1, EGFL7, DMAC1, CCDC74B, PRXL2B, GRIN2D, PTGFRN, LRWD1, DOLK, NCS1, RAB11FIP3, MZT2B, SUSD3, CA11, EMILIN1, ACTA2, RBM38, NDST2, ANKRD34B, GAMT, UNC119, CLMB, ATP5MC3, ANKRD52, HOXA10, NPEPL1, PLA2R1, CDK14, MORN1, RILP, RAMP1, PRELID2, GYG2, FAM20C, NOX5, PABPC1L2B, GPR135, LOXL3, EPHA10, KLRG2, TSPAN17, AMPD3, IFT54, LGR4, IFT70A, HDAC11, NLRX1, PARP16, OSBPL5, CEP19, SP6, TWSG1, SCARA3, TP53I13, LTBP2, FSD1, LIPT2, SRI, HOXC9, SLC49A4, CCDC69, INSYN1, LRRC75B, HOXA3, LRRC41, SERF1B, LONRF1, SEMA4G, CCDC183, ACOT7, PTK7, PRIMA1, DUSP7, VAX2, RAB36, IRX4, TIGD5, YPEL3, LIMD2, VWA1, FBXO17, HAGH, GALK1, CPAMD8, ENDOG, RFXAP, KLHDC9, CACNA2D2, UQCR11, PALD1, FRS3, CACNG6, AMER1, HCAR1, RAB40B, PLLP, TUB, HEBP1, MALSU1, VMO1, GAS6, PSEN2, PIGX, KIF26A, ATP6V1B1, MANEAL, RGS14, DIS3L, RAB35, ARSA, MIEF2, CLEC3A, WNT3, C2CD4C, RCN2, REEP2, AGPAT2, FBXO6, CHST14, CPOX, HES4, DPP7, HLA-DRB1, ARHGDIB, PDK2, CASKIN1, LRFN1, ADCY4, TRAPPC5, PARP3, RHBDL1, NDRG2, FAM43A, LTC4S, PRRG2, VAMP5, DUSP23, HPGD, AUTS2, SIGMAR1, RTN4RL2, EFNA3, TMEM54, SCOC, ACADSB, SLAIN1, ZNF658, RAB26, SEMA6A, KIT, TCTN1, ELFN1, TUSC1, MIF, MICOS10-NBL1, TMEM115, THAP4, SLC35E4, LY6E, CHRD, TESK1, ZNF704, FAXC, IGSF8, ARL2, KRT83, MAGI2, IFT22, EYA2, EIF2AK4, LRP3, KCNH3, THEM6, IFT74, SNTA1, RASA4B, CHAF1B, IFI27L2, STON1, PITX1, CRLF1, TAFA5, ZMYND19, NPAS3, GCHFR, STIM1, F12, MSRB2, RMI2, SHISA8, ZNF275, DEXI, ABHD14B, NREP, SEMA4D, PPP1R3C, GRIN3B, EPHX2, NAXE, ADAMTS7, ACAT1, LYRM9, DENND6B, KRT81, SCN1B, TEDC2, CFD, TCEA2, MAB21L4, UGT2B17, ECHDC3, SPEG, PXK, SOWAHA, DYNC2I2, HOXA7, A1BG, JOSD2, PORCN, GGN, DPY19L2, ZFP69, OGFRL1, REG4, NPDC1, BCAS4, ZNF319, FKBP1C, LFNG, DAB2IP, LRRN2, ARHGEF25, BEND7, SPEF2, GFI1, TMEM35B, SNX21, SPTLC3, GJD3, RASSF2, AMZ2, EN2, TMEM8B, TNFRSF18, CFAP119, PIDD1, TMEM109, GPR68, L3MBTL3, SSTR5, APBA2, HPS6, DCTPP1, CCDC74A, IAH1, FAS, CCDC85A, KLHDC8B, MICOS13, SBK1, TXNDC17, PGBD5, CCDC34, ATG10, RNF157, ADCK2, TSLIG3C, DOK1, MAPK12, ADCY3, SCUBE3, CPNE3, OSCP1, PAQR4, ICA1L, PDZD4, IGFBP2, KCTD18, TMEM129, RBM41, NT5C1B, HOXB6, ADGRB2, FNDC10, WDR97, PPM1F, KIAA0930, PPP1R14C, CPLANE1, B4GALT6, GSK3A, CERS1, CCNQ, ZFP30, SLC47A1, DNASE1L2, GPR153, SPATA24, DNAAF19, REEP1, GDF1, ARSB, ST3GAL2, METRN, RAB11FIP5, SLC33A2, GOLGA8B, KRT222, CYB5D2, NEURL1, MARCKSL1, NPIPA7, PGLS, NRG3, PSCA, DMTN, STX10, TMEM107, HTRA1, LRRC45, TSHZ1, ZC3HAV1L, LRRC10B, UFSP1, XKR8, SEMA4F, PYGO1, NUDT8, LRRC26, POMGNT1, ASIC1, OAF, TPGS1, RYR1, WTIP, ZNF711, CERS4, GNG4, CTSH, HOXA4, DRAP1, NAA38, TBC1D19, NUDT22, RDH14, N4BP2L1, MAP9, SIX2, GPLD1, GFRA3, MAP6, TMEM177, COL9A2, RILPL2, COPZ2, NME3, STAT5B, KLHL22, PEX39, HCK, HOXC11, ZNF32, SCD5, DEGS2, LRFN3, FUCA1, ZNF688, SYDE1, IGFBP5, S100A4, MDK, FAM171A1, SHISA4, RBP7, NDUFA13, CABLES2, FBXO41, MCRIP2, HAGHL, DOK4, TRNP1, PYCARD, HADH, FBXO44, CAMK2N2, ARNT2, UGT1A10, ANKRA2, IL17D, TSPO, CIBAR1, NYNRIN, COL27A1, CAMK2N1, GRM4, CPTP, LY6D, TLE5, ST6GALNAC6, RTN4R, ACADS, FRAT2, ODAD1, SLC2A4RG, KCNJ4, ANKRD6, CYFIP2, SOX8, WDR83, CTSZ, GPR27, CCDC61, GID4, CDKN1C, MGAT5B, FBLN1, STMN3, MXD3, MDP1, FAAH, GNG10, PIPOX, AFAP1L2, CDC42EP5, TMEM191C, CISD3, TEX264, TCIRG1, HDDC3, TIMM17B, CTSF, ZNF385B, FBXL14, ADGRA3, TCTN2, SWSAP1, TRIM7, PYURF, CCDC85B, CYBA, PROM2, CYP46A1, DNPH1, NUDT1, CEP112, PAX5, CHURC1-FNTB, IGFBPL1, PDE4A, AGBL2, TSPAN33, MST1, PPOX, CPQ, ABCB10, KHK, TEAD2, ARHGEF19, HOXB7, PHETA1, MRPS24, ABHD8, ACD, PCBP4, KLHL23, NICOL1, GRHPR, NEXMIF, TLCD4, PHC1, KRT86, SDHAF4, CDIPT, ZNF423, TP63, EXT2, CALML5, KCNIP3, ANO7, NPTX1, KBTBD11, GPR143, GAREM2, SIVA1, ZNF488, SCAND1, GPR161, SORBS3, MPG, DIPK1B, IDNK, RIPPLY3, SIRT3, RBPMS2, C19orf12, SLC16A14, NRSN2, DPYSL5, HOXA5, CEBPA, EID2B, TMEM121, ASPNAT, RAMP3, ADGRB1, MVB12B, SOX18, OBSL1, RIMS3, ANK1, ANKS6, SPSB4, ZDHHC12, MBD3, P3H3, PEDS1-UBE2V1, TK2, FOXD2, MNX1
Column: supp_gr.228809.117_Supplemental_Table_S4.xlsx-Table_S4C-Unnamed_15
Caption: Supplemental Material

Genes (714): PPP2R3B, CCDC92, MAGEF1, THAP7, TLCD4, IRX2, ZNF10, THAP3, LMF2, MCMBP, TRAPPC14, CPAP, MAP3K21, CCDC136, ARHGEF4, SEMA3F, NPC1, TNFRSF11A, ITPKA, KIAA0753, CEP250, KLHL24, C1S, BRI3BP, NUAK1, ADCY7, KLHL27, SLC37A1, ADGRV1, BRIP1, GAS2L1, SP100, FBXO5, BAG3, FBLN1, PHTF1, ESPL1, IL20RA, BIVM, SP5, CDCA7, EXOC5, MAP4K1, RIPK4, AMFR, TMEM170B, ME2, ARL2BP, DENND10, TNFAIP3, DCAF13, WNK2, DLAT, LYRM9, SHCBP1, ZNF362, PRIMPOL, MAJIN, ZNF236, SLC35D1, LEMD2, GAS6, SLC25A16, APOLD1, SNX24, ARAP3, ACTRT3, DOCK4, B3GLCT, SIRPA, LARP6, MLH3, FAM169A, ANKRD16, TMEM88, FAM219A, ULK2, PRAC1, BRME1, BRD7, NIPSNAP2, SNX9, OSCP1, KRCC1, KCNQ2, SP140L, RNF167, INVS, ZNF618, SPINDOC, PUS10, FANCD2, TUSC1, ZACN, PYGO1, E2F1, PLK3, SLC6A9, SOCS6, TCTN2, PTPN9, TMEM214, SEMA4D, CAPN15, PEX10, LONRF2, ELMOD3, ARNT2, SREK1IP1, HEY1, CEP78, TOR3A, FZD8, FAXC, RHNO1, ZNF704, OSBPL5, USP28, MDGA1, EME1, PPP1R9A, HDGFL3, MX1, LIG4, CCSAP, MAPK9, ICMT, MFSD11, KIF20A, TMEM117, STAT5B, SERAC1, DOCK7, TTC8, SAPCD2, RELT, CCNQ, KIF24, RAB36, KIF14, PIGZ, E2F7, TTC12, HMGCS1, ZC3H7B, C11orf24, MVB12B, FAM227B, ZFYVE9, KCNAB2, RAPGEF1, FKBP9, HIRIP3, ZFP82, NT5C3B, TRIM47, TCAF1, NPTX2, MYH10, HDAC11, PRNP, KAT6A, ZNF358, NEURL1B, CEP112, TRIB1, ZNF783, F2R, ELF3, EN2, CMPK2, BAMBI, TEAD1, SMKR1, CHAC1, MESP1, EEA1, STK24, NFYB, PFKFB2, FCHSD2, SF3B1, ZDHHC20, CFAP184, RECQL4, ZNF416, MID2, CYFIP2, ZNF350, ADPRM, TCOF1, CDC27, RSPH14, DDX60, LRP5, TENT4A, SLAIN1, HSPA12A, P3H1, HOXA3, SLC22A31, LTBP1, POLE, RGS12, LOXL1, SMAD6, FOXD2, ZNF174, ANKS6, MED30, SELENON, KCNG1, ZNRF2, CXCL16, LPCAT1, GRK6, SH3GLB2, H1-4, AMER1, SLC45A3, DGKE, ZXDA, PDX1, DIPK1B, HLA-DMA, DVL3, YPEL1, HOXA4, GLTPD2, CDC20, LMNTD2, IDNK, SMO, TBKBP1, ALDH5A1, DEPDC1, DUSP7, CD276, NCK2, GADD45A, DIAPH3, PPAN-P2RY11, CBFB, PHF7, SHLD1, MALSU1, CUL1, EXT2, RPL17-C18orf32, MSANTD3, ZNF318, DNAJB9, QSER1, MRPL45, H2BC5, RBPMS2, TSHZ1, RNF141, PRKAR2B, SQSTM1, CPEB3, KLHL42, CTSL, SACK1D, NCAPH, AP3M2, ATP11B, KDM8, FBXO6, PTBP3, PEX7, BLVRA, MARVELD1, NAA60, RPS29, YEATS4, LYNX1, ARC, YBEY, FAM32A, PHF2, PLK2, TMEM229B, BLM, LPXN, CEP135, NSMAF, R3HDM2, ZNF511, TMEM121, UNC119, ZNF337, HROB, PLEKHB2, ZNF835, S1PR3, ABTB1, GTSE1, INSR, NCAPG, TMOD2, DYNLT2B, MAP3K20, ZNF354C, RPIA, WDR76, SOCS7, PARP9, ENO4, KIFC1, SOX6, RAVER2, NPAS2, NRF1, CCDC177, GNB1L, BPNT2, TRNP1, TIGD5, H6PD, GPR161, TMEM98, SLC30A1, IAH1, CDCA3, GPR157, SERPINB8, INPP5E, CITED4, MOCOS, CABLES2, DDIT3, FAM53A, SMAD3, SCCPDH, FTH1, UNG, NDN, TYSND1, TAF13, HDAC4, ITPRIPL2, ATXN1, KIF11, PAQR4, HAGH, MAN2A2, PCNX1, HSPG2, KCNQ4, HACE1, INPP5F, RDH14, ZNF570, CEBPA, EXD3, MTCL2, GPR156, CELSR2, ORC6, OAT, PDE6D, MAGEE1, PDIA4, FSCN2, STIM1, PKN3, PKNOX2, PRRG4, KIAA1549, IRF7, AKT1, RILPL1, TUBG1, SKP2, ZNF275, COCH, CD59, FZD6, CKAP2L, POLQ, KLHL5, AUNIP, AGBL3, ACADSB, UBXN2A, KLHL22, ZNF71, LRRC41, NEMP2, IFIT5, LRRC45, CTDSPL2, NMNAT3, BFSP1, VWA1, CIDEB, FUT5, SLC36A4, STX17, TTC16, WDR37, KATNBL1, PCGF5, ODAM, C1orf54, MAML1, MMP11, TICRR, ST3GAL1, MCM3, CDCA4, SDCCAG8, LIPT2, EIF2AK2, SMAD4, BEND7, RNF208, IFFO2, FBXO44, AKIP1, HSF2, OXSM, PTS, DENND1B, RAI14, CHTF18, MSMO1, XPA, ZMYND11, NNT, ZYG11B, RAD54B, PEDS1, CRYL1, H2AX, JARID2, BUB1, CRTAP, ALX4, MFSD2A, APBA2, ME1, AKAP7, CHAF1B, SIX2, B4GALT6, VAX1, ARHGAP21, ZKSCAN8, GSC, DONSON, ATAD5, CORO2A, TNS2, GPD2, KNL1, CNOT6L, CKAP2, TANGO2, FAM89A, UBAC1, RNF8, SRR, MATCAP2, CRLF3, CMTM4, CCSER2, PPP1R3F, MOB1A, SFT2D2, GRAMD1A, SIGMAR1, SLC35E4, GOLM2, SCARF1, POGLUT2, KIAA0825, EVC, CCP110, KCNQ1, BTC, CSF1, GAREM2, RAB30, CTNNBIP1, PARN, LRP3, AP5B1, ZBED8, KLHDC9, RGPD8, ZDHHC13, HMX1, TCTN1, ZNF25, SESTD1, CCDC9B, CENPA, OTUD1, MEX3D, PTGFRN, PHF10, CRTC3, OGFR, MSH5, LZTS1, SGPL1, TMEM179, TMPO, FOXM1, IRF2, NSD2, PLK4, AK3, SPATA1, NSMCE3, PHLPP2, ZNF277, HOXC4, POLA2, TCP11L1, ABCB10, TNFRSF10D, CTSZ, ENTREP3, SNRPA1, SACK1F, WNT7B, TESK1, MTERF2, SIMC1, TACC3, BCAS4, TXNDC12, ZNF738, NEDD1, ACOT7, CDPF1, ACOX2, KDM5B, PPP2R5B, KIF18B, GREB1L, ACD, MTERF3, TYW1B, UNC79, MXD3, RAB11FIP2, PXK, TP53INP1, MND1, ANKRD52, CHST14, AURKB, ADCK2, DUSP1, RPP40, EIF2AK4, RBL1, FEV, KAZALD1, NEK4, ZNF66, ZNF32, HOXA6, CHST3, PDCD7, MAD2L1, RSPH1, TPX2, ANKRD65, CPLANE1, ST3GAL4, LIMS1, CLYBL, CORO1A, LONRF1, FOXJ2, BRCA1, AMZ2, CTSO, APPL1, CBLN3, RMDN2, PDE12, DIS3L, MAPT, HNF4G, ECHDC3, PBX3, ICA1L, MDK, TOP2B, ZFYVE28, PIM1, EPOP, BACE1, ZC3H18, GPR180, MAP4K4, CKAP5, LRP11, TMEM8B, ANKRD13B, ERO1B, PELI3, ADCY3, NPTXR, LPGAT1, PLEKHO1, STRIP2, PARD3, CTNNAL1, CDKN2D, FADS1, KDM3B, PRELID3A, MNX1, FANCA, JUN, NUSAP1, RESF1, TXNRD3, CPD, MANEAL, RAD51, PPP4R1, ZNF639, TWSG1, TNFRSF18, C21orf58, FAM120C, LMNB1, C2CD2, FMO5, IFT54, ANO6, C1orf53, RFXAP, TEDC2, NAGA, EPHB3, BMAL2, MORC4, CENPP, AXIN1, IL17D, BRCA2, ABHD15, SSH1, LATS2, GAN, FANCG, HGSNAT, DYNC2I1, TSC22D1, IRF5, SBK1, ZFX, MBOAT1, B4GALT5, SKIDA1, KIF23, VPS4A, ARHGAP33, CCNA2, SPDL1, ZNF319, GINS2, CENPE, LIG3, SLC16A14, PKDCC, MSX1, DMTN, ASAP2, SGCB, UBE2S, OGFRL1, MAVS, FBXW4, TBXA2R, TMSB15B, CARS2, ADGRA3, SAMD11, ZNF641, ELOVL6, ZNF37A, RAB11FIP3, BAD, PPP1R3E, MYH9, SLC49A4, MKI67, PARD3B, MTDH, CENPF, CCDC34, JOSD1, ZNF419, EEF1AKMT1, NT5M, CEP19, EID2B, NEIL3, ATP6V1E2, TEAD3, GPR27, XRCC2, TRIP13, GNAZ
Column: supp_gr.228809.117_Supplemental_Table_S4.xlsx-Table_S4D-Supplemental_Table_S4D_List_of_differentially_expressed_genes_upon_siZFX_with_promoters_bound_by_ZFX_in_C42B
Caption: Supplemental Material

Genes (229): HSPA5, MVB12B, FERMT1, RIN3, ADGRA3, POMGNT2, MTERF2, TMEM8B, HTRA1, CFAP97, CHAC1, SLC49A4, LGR4, CEP112, PAX5, RFXAP, FKBP14, HOXA4, CPLANE1, RPGRIP1L, ANKRD52, PARP3, LRRC41, COCH, FAM169A, ADAP2, SPEF2, TSHZ1, H3C4, ZNF624, DENND1B, TXNRD3, MLH3, ELAC1, CEP68, MAN2A2, MTERF3, CCNQ, EFCAB7, GPLD1, SERPINB8, KLHDC9, TESK1, RNF180, PPP1R9A, ZNF275, TTC8, LRWD1, EIF2AK2, LRRC75B, ICA1L, C2CD4A, TFDP2, PXK, LONRF1, TEX14, TRDMT1, PTGFRN, RCBTB2, ARB2A, HYOU1, KLHL23, TCTN1, TRAPPC13, MAP9, FAM228B, ULK2, HADH, IFT70A, MAP6, GLDN, MIMS2, ZBED11, MUC5AC, TK2, PIGZ, RBM41, LRP3, FUCA1, ZNF354B, SLC7A5, DNAJB9, SMAD6, CYP46A1, AMIGO1, PECR, IFT74, ABCB10, H2BC17, AKAP7, ZNF319, AMER1, UNC119, TIMM17B, ANKRD13B, ATP6V0E2, LRRC27, EIF5A2, FBXO6, H6PD, CDC27, TRIB3, ZNF25, LRRN2, PEDS1, CRTC3, RIPPLY3, TTC12, LYRM9, VPS54, ZDHHC20, ME2, EAF2, RBM43, BIVM, CAMK1, ELMOD3, ZMYND11, ZFYVE9, CABLES2, IFT57, CAPRIN2, ZXDA, ST3GAL1, EID2B, RAB11FIP2, ZNF449, DDIT3, PXDN, TCTN2, KLRG2, IFT54, RBPMS2, ECHDC3, TRANK1, PCMTD1, SIX1, SOX18, MOB1A, TRIM68, HERPUD1, PARD3B, DIS3L, PDCD7, MECOM, ZNF32, IL17D, C19orf12, FAM20C, AMZ2, DTD2, GPR135, ZNF511, CIBAR1, CPQ, PRKACB, IFIT5, EYA2, B4GALT6, NOX5, CCSAP, OGFRL1, NSMAF, TMEM121, ZFX, LRRK1, BNC1, PELI3, ACAT1, ACADSB, ASNS, MRPL45, ZNF189, CPEB3, CNOT6L, NDFIP1, ANKRD16, DOCK7, ZNF514, CRYZL1, CEP19, OSCP1, LIMS1, ZNF354C, BEND7, CYFIP2, RILPL1, ARNT2, SREK1IP1, HERC3, FN3K, EIF2AK4, NMNAT3, N4BP2L1, SSH1, LDLRAD4, SF3B1, WDR83, SLC35E4, NFATC4, RAB24, C17orf75, AGPAT3, ZYG11B, CEBPB, RALGPS1, NEXMIF, EXOC5, XPA, FAM174A, HBEGF, RAB36, DMTN, RAB40B, PPP2R5B, APCDD1, MGAT5B, SMKR1, TWSG1, DLAT, TSHZ3, MBTPS2, GADD45A, SAMD11, IER3, SKP2, DNAJC25-GNG10, FAXC, INVS
Column: supp_gr.228809.117_Supplemental_Table_S4.xlsx-Table_S4E-Supplemental_Table_S4E_List_of_differentially_expressed_genes_upon_siZFX_with_promoters_bound_by_ZFX_in_MCF-7
Caption: Supplemental Material

Genes (559): KNDC1, NSD1, ATP6V0E2, SMAD3, GNB2, HES6, SIGIRR, FER, DYRK1B, UXS1, PAIP1, EFNB2, BANP, MRPS12, TFAP2A, NRCAM, DEGS2, ATP2A2, STK17A, CNKSR3, BRD3, CBR3, FUBP3, EIF4G1, FXN, SOX6, MSL2, JOSD1, TBCC, PICALM, NUFIP2, P2RX4, HMGA1, CST3, ZBTB42, CTDSP1, DNAJB12, SPG21, FBXL6, ZNF777, CD9, TNS2, PNP, GORASP2, PCBD1, NCLN, TRAPPC9, MRPL48, SLC61A1, SF3B4, IRF2BPL, HNRNPF, JADE2, FJX1, YDJC, PCGF5, KEAP1, CHPT1, PKNOX1, KDELR1, SLC38A1, TNPO2, MTMR1, ZHX1, ULK1, AK3, PAFAH1B1, WWC1, ELF4, ARSB, HHAT, E2F3, NFATC3, MICAL3, CPPED1, ADAP1, OCLN, DDX1, RUNDC3B, NOP2, NRARP, MAP6, RPL30, ZNRF2, STK25, SLAIN2, STAT4, YWHAZ, TXNDC15, ZDHHC17, COASY, MIMS2, IREB2, MALSU1, RIPPLY3, TMEM121, OTUB1, ESYT2, ARFGAP3, FOXN2, VCP, TSC22D2, AKAP10, TGFB3, SEPHS1, DDX28, ZYG11A, HADH, FASN, DYM, SEPHS2, RNF44, BBX, SMAGP, IFRD2, CFL1, HIPK3, GINM1, SMAD6, ANAPC1, NCKAP1, KCNS3, GLTPD2, B3GNT2, TDRD3, ECPAS, NPTN, SRP72, CMTM6, PSPC1, CSF1, SCAP, IAH1, HMGB2, BEGAIN, MEX3D, SEMA4C, TTC9B, MKNK2, TREX1, EFR3B, AGO2, STK35, NCK2, PARVA, ARL8B, ST6GALNAC2, IFFO2, POC1A, ZBTB12, MIF, CDC42BPG, EPHB3, PTPRJ, ATP1B3, SKI, DTNBP1, METAP2, SFT2D3, HS6ST1, AMD1, S100A2, MMAA, NXF1, MACROH2A2, PTK2, TRIB3, EEF1G, CHST15, INSM1, AKT1, YBX1, LEKR1, SPATS2L, PDPR, PSMD2, ARPP19, FNDC3B, MGAT5, PRR15L, ZC3H7B, ZNF251, SET, LNPK, GPD2, ITPR3, MLLT11, KRT18, USP9X, CAPRIN1, EIF4EBP2, SH2B2, CARM1, TPI1, TRIP11, AGGF1, REST, REEP4, UHMK1, CRY2, FBP1, GPR157, E2F1, LSM4, ZXDB, ZC3HAV1, MBNL3, SMARCD1, SLC25A6, COL18A1, NMI, ABHD12, AMOTL2, FARSA, COMMD7, SPATA9, MFHAS1, DNTTIP2, COX6C, SNRNP27, GALK1, MRPL53, USP13, ZBTB2, ZNF3, RPUSD3, TEX30, CDKN3, SIX5, NR2C1, FOXP1, MAN2A2, SFI1, SOCS5, FOXD2, SRA1, SLC29A2, TSFM, PARP12, DNAJB6, ASTN2, DDX39A, BRF1, JAG2, CDK16, VPS18, TINF2, POLA2, N4BP3, ODF2, MRFAP1, B3GAT3, SLC25A43, AGAP1, MECOM, UNG, PRC1, BTBD3, SUV39H1, FA2H, GPX4, BICRAL, PRDX1, DDRGK1, GGACT, TTLL3, JRK, ENO2, CCDC34, CEBPD, RMDN3, NUAK1, SUCO, RNF213, FOXO1, TDRD7, ZNF24, PTPN12, RTKN, CAMKK2, RNF8, PIGV, MTHFD1L, UPF3A, ERN1, KHDC1, CALM1, COTL1, CCSAP, MAP3K21, SIX1, PRPF38B, ANO7, RCC1L, TACSTD2, FRYL, TOR3A, C3orf62, HP1BP3, STK39, MBD3, KPNA3, TMEM184A, VDAC2, COPS9, DDX23, PIP4K2B, KAT2B, FBRS, PPM1F, HSPH1, NADK2, LBR, PSMD11, FLNB, ASCL2, LONRF2, NFATC4, PLOD1, CLDN9, PLXND1, PTBP1, ZXDA, WTIP, SOX4, SMARCE1, VGLL4, LANCL2, TNK1, TIAL1, GADD45G, TRIM2, ESCO1, SAC3D1, COBL, SCAF11, DCTD, TPBG, TET2, RBCK1, TMED3, NIPSNAP3A, NME4, PTPRK, LRP5, HABP4, MARVELD1, MISP, FBXL16, RAB12, SCYL3, SMG8, RRBP1, CNDP2, NAAA, IER5, PANK4, ALCAM, MTMR6, NEIL1, PDS5A, PHAX, SBF1, PEX10, SNRNP35, RNPEP, RAD23B, RHBDF2, CYP2R1, SUN1, SRSF5, C9orf72, PGD, RCC2, CUX1, SH3BP2, SMARCA2, FBXO33, C18orf21, SRD5A3, ACTL10, FBLN2, PLXNB1, SIX4, NRBP1, MEN1, NT5C2, AKAP17A, LRCH1, PGAP1, KLF4, GAL3ST2, ANKS6, FAAP100, ARRDC1, PCGF1, PTPRU, RBL2, EVL, MRAS, VPS26A, MAP3K20, NBPF12, CCND1, EEIG1, SPTBN2, ITPKB, GPRASP2, MPZL1, GBE1, PKM, GCSH, IL15RA, PSEN2, IMPDH1, CASP6, VGF, PDXDC1, PLEKHG4, THUMPD1, TUSC1, GUK1, SPATA7, CXCL12, GAS2L1, MTCL2, ADAM32, MAP4K4, COPS4, TCEAL1, CTPS1, LZTS2, SMAD1, SLC22A23, AIMP1, SDC1, PRKAG1, TLNRD1, ZMYND11, CDHR2, CTDSP2, AP1S3, MX1, FOXJ3, FAM174C, MAPKAPK2, DCK, SLC1A5, CASD1, ZNF140, DYRK2, MCFD2, COMTD1, CSK, PPP1R9A, CYFIP1, CNEP1R1, ATP6V0B, CHSY1, AKAP8L, CEP170B, DUSP28, PRXL2A, ASF1A, PIM1, KLC2, GYG1, GINS2, LRP10, MAD1L1, IFNGR2, UBN2, RNLS, ABTB3, ANKRD28, GPD1L, BAZ2A, LYPD6B, SS18, RPRD2, VAX2, GADD45A, TTC8, EPPK1, PLEKHH3, NKX2-8, ITPK1, DIPK2A, RASA1, RBMS1, PDLIM2, MAP10, TCFL5, TGFBR1, PIP5K1A, SOX3, SENP6, ZNF787, MLEC, USP36, PCF11, KCNK1, ATF1, DCAF12, B3GLCT, TMEM216, FRAT1, CD99, PPA1, ATP5MC2, RPL38, NEK6, INTS1, STAMBPL1, PRNP, SETD1A, CRIP2, ABRACL, SUCLG1, PLCB3, HTRA1, GLRX2, PCYOX1, PAM, SPRED2, CDC50B, MID2, PKN1, VAV2, VPS37B, WNT9A, AP1G1, IFT88, PNMA1, SRSF10, FAM110C, USP48, TBL1XR1, SLC25A45, SRPK1, BRD3OS, ANKRD10, LATS2, PSMD8, ICA1L, CBX6, DDX56, ZNF200, RAB35, GPR150, NONO, CTSL, BNC1, REEP5, SLC27A3, BOC, RGPD8, FBXW4, TCEAL3
Column: supp_gr.228809.117_Supplemental_Table_S3.xlsx-Table_S3F-Supplemental_Table_S3F_ZFX_binding_pattern_clustering_information_for_genes_with_promoters_bound_by_ZFX_related_to_Figure_2I
Caption: Supplemental Material

Genes (294): ABL1, HIVEP2, RAN, UTP3, FAM177A1, OSBPL6, ACOT6, DUSP10, ANKRD36B, PDGFB, SLC43A2, ING5, C11orf52, SNRNP200, CACNA1S, HSPA12A, MEGF9, PTTG1IP, CASTOR1, MAGI1, SKIDA1, SLMAP, TSHZ1, IL17RC, SCARF1, ANKRD18B, TBC1D1, LONRF1, TTC7A, ELOVL6, NOG, ADCY9, RMDN2, ABTB1, SLC22A31, PPP1R12C, HNRNPUL1, MBOAT2, PKP3, ELF2, LRRC8B, PRDM2, MTMR2, NXNL2, CYTH3, TRHR, LRP6, IL1RAP, UBE2K, SLC30A1, MBP, SBNO2, ZNF488, ATP5MC1, PPP2CB, ITGB6, PLAUR, C1orf35, GATAD2A, ZNF852, PAQR4, ACSL1, KLF13, C14orf93, SYDE2, TRERF1, PAX5, DOCK6, SRSF3, RERE, GMEB1, NEURL1B, FAM110A, TOM1L1, MCRIP1, ZNF703, CSPP1, MARCKS, GPSM3, SLC35E1, IRF6, ZDHHC14, NIPAL3, CLEC11A, MXD4, ZNF292, ZBTB7B, KLHL15, ARHGEF28, TSPAN9, PFKP, KIF22, FOSL2, ICOSLG, CLN5, HYAL2, KIAA0232, ARHGAP40, MYPOP, SIX2, HOXD12, MOV10, PPEF1, ZBED4, ST3GAL1, ACOX3, AP2M1, PDP2, STN1, PODXL, C2CD2L, HES7, EML5, SAR1A, WTAP, PIAS4, NFATC1, RAVER1, MXRA8, SAMD1, MLX, PPP1R37, DNAJB13, NACC2, AGAP3, RCOR1, TENT5A, MSL1, FUT8, ZNF316, ELOB, KIF1B, NT5DC2, GPR148, SLC11A2, BCL11B, NMT1, RASIP1, INAFM1, ERCC5, RGS12, ETV2, SLC66A3, XRCC5, SNAPC3, NSD2, HSP90AB1, SREBF1, ABR, ZBTB14, C2CD4A, KHK, WDFY2, OSBPL5, ZSWIM6, BMP8A, SPRY1, NAA40, ZNF524, PPP2R1A, GYPC, ST8SIA6, CFAP97, HDGF, GATA3, PRKCD, PDSS2, AJM1, PHPT1, C3orf70, FAM229A, TRAF3, NCAPG2, TBR1, TTBK2, ERLIN1, KATNB1, KDM6B, NXT2, RBM45, MAP3K10, DEAF1, WBP1, LRRC24, TCIRG1, NEDD4, SLC16A2, FIGN, TMEM63A, SHISA5, MAFB, MAB21L4, SPIN1, MACF1, RAD54L2, PLOD2, PPIL4, KLF1, PTPN14, HSPB8, ICE1, OVOL1, RBX1, NCOA1, KBTBD2, SAP130, CORO1C, B3GALNT2, RAPGEF3, ARHGEF12, CDH24, MGST2, ADGRL1, EZH2, AHDC1, TMEM186, CAMKK1, SLC35A1, EMB, SLCO3A1, ZNF697, NTMT1, PGR, TOB2, BMP4, MUC5B, ENAH, AADAT, ZDHHC18, SLC35G6, METTL9, UNC13D, RGS10, DPP9, PKMYT1, DDX17, EGR3, AMER1, FBXO24, NKPD1, CDK5R1, MED13L, CACNA1H, MR1, HSBP1L1, SIL1, RDH10, SCAI, FSTL3, GADD45B, RUSC2, CTSB, SFXN1, KANK2, HERPUD1, RAPGEF2, PTPN3, MGAT4A, RHOG, KLF10, IGFBP4, MMP17, EFHC1, UQCRC1, GAA, ZBTB20, LGALS1, ZNF184, FOS, FHIT, KDM5B, MRPL2, CDC42BPA, BCAR1, SNX24, GALT, TNNT2, ANKRD36, TTLL12, ZC3H6, INPP5A, KIAA0513, ENOSF1, RBBP6, GTSE1, DENND6B, SLC35E4, IFITM10, SNX25, SERPINA3, KANK1, CREBBP, ZSWIM5, PSMA1
Column: supp_gr.228809.117_Supplemental_Table_S3.xlsx-Table_S3F-Unnamed_1
Caption: Supplemental Material

Genes (326): PPRC1, MCL1, STC2, KCTD11, SLC25A39, ZC3H18, UCP2, DTYMK, C2orf68, ATP9A, HECTD4, PFKL, ZNF595, EXOC3L4, PFDN4, PSMD4, HMCES, CDC42BPB, ZNF7, ETS2, SMURF2, CNBP, TEX2, ZNF592, TUBB4B, ZNF821, TOP6BL, MADD, FBXO22, GFUS, ACP6, VTI1B, BCAS2, CAMSAP2, PRELID2, BPTF, CLTB, ARL8A, HECTD1, CABLES2, UCK1, PLK2, CAPN15, SLC35B3, HNRNPC, DYNC2I2, PPP4C, CELSR2, DCTPP1, RNF114, DDX55, RHOD, RANBP9, MTSS1, DGCR8, CYB561, PPIB, PIGZ, EIF2A, IP6K1, SCAF8, RAD9A, SLC7A6, METRNL, PIK3CB, KMT2D, PBRM1, TBX6, QTGAL, ARFGEF2, TSPAN10, RMND5B, USP10, BCLAF1, BCAS3, H2AX, GALNT11, MAT2A, S100A11, YTHDF1, WIPI2, TPD52L2, SMIM29, NELFCD, ACAD9, NT5C, MEF2D, BMS1, FASTKD3, MYO6, OSBPL2, ZNF786, GCN1, YPEL2, RORC, ZKSCAN2, PRMT6, HNRNPA0, LSM14A, LETM1, BBS10, BICD2, MYO5A, PPP4R3A, RBBP8NL, TFAP2C, TAF13, SLC15A4, DCAF7, RBM42, CDC25C, RPS14, INPP5F, ZNF26, JAK2, MRPL40, ZNF487, DGKE, IFT22, CNOT6L, ZNF496, TRAF1, DUSP6, SPATA2L, TRIM25, ARHGEF11, TRAPPC10, MAF1, DLX1, PDZD8, SCAF4, GUSB, PRELID3B, RAI1, SLC25A19, LARP1B, PPM1D, SRRT, SLC33A2, UVSSA, NINJ1, MAPK1IP1L, SFSWAP, IL17RA, LAD1, RELA, SLC33A1, PCMTD2, ABCA5, SMIM13, CEP19, RPL8, UBE3C, RHOF, GMCL1, DDX50, ZNF621, TONSL, RIN3, NCOA3, STMN3, QSER1, FAHD2A, PTPN1, FBXO31, CLDN3, GTF2I, DGAT1, HECTD2, VPS54, SLC2A10, LRPPRC, USP8, TMEM248, NFKBIA, DIP2A, MTDH, ZNF133, TOR1A, KCTD15, ULK2, CBFA2T2, CLPTM1L, NIPBL, NAA30, FOXC1, TTC16, SLC2A8, ADD1, FLYWCH2, COIL, PTPDC1, PREX1, CHRAC1, RPS21, DDX6, TBC1D2, MAPK8IP3, BRIP1, OTUD4, PGAM5, FIGNL1, FCHSD2, ZMYM5, COX5B, USP42, SSH3, UFSP1, TRIM26, PTPN18, GPR137, NPDC1, PARD3B, HPCAL1, PSMD5, ADISSP, DENND2C, DELE1, TFF1, MTMR10, SGO2, ANXA9, GNAQ, TMEM134, ENTPD6, PLEKHN1, MLXIP, KMT5B, TRAK2, P2RY2, RBM38, DNAAF2, FBXL18, KIF2A, SLC25A15, CHD6, TOP1, PHLDA3, PTK6, ZNF768, LLGL2, SLC7A5, ZMYM2, ABCF3, KLHL36, CYB5D1, GPAA1, EDF1, C17orf58, EVPLL, ARF1, THADA, SMARCA4, ARF6, BAD, ATL1, KCMF1, PPDPF, FBXO32, NOP58, TMEM250, KLHL27, RAB11FIP3, XPO6, RAF1, ARFGAP2, PPP1R3D, SOS2, RAE1, PIEZO1, SYVN1, RUBCN, ZNF622, TSSC4, MAP3K8, DDX42, MRPS23, ATG16L2, CERS5, SERINC5, GLI4, GZF1, AP5S1, NSMF, INF2, ANXA4, SYNE4, SPR, XPOT, GNA13, SNF8, PRPSAP1, NCAPH, TCF25, AAAS, RFC2, PPFIA1, HERC1, PDF, STRADA, ME1, APRT, ULK3, TSPAN17, CEBPB, EXT1, ZC3H7A, PSMD6, SAMD11, PRRC2B, TFF3, ANP32B, PPP6R1, ZFYVE16, RMDN1, OGG1, GLDN, PTPRE, RNF13, TP53BP2, UGCG, MAP1LC3B, POP7, NBPF1, BTBD6, AKAP11
Column: supp_gr.228809.117_Supplemental_Table_S3.xlsx-Table_S3F-Unnamed_2
Caption: Supplemental Material

Paper: PMC5848610 (part 2 of 3)
